Paper: PMC11116588
Gene lists read by software from the paper's tables and supplementary files (Rummagene). Names were converted to human gene symbols, whatever the organism studied; row order is not kept.

Column: fendo-15-1374027.nxml-Table_4-Target
Genes (6): CLEC4A NLRP3 RGS12 TNFAIP3 TP53 UCP2
